Paper: PMC3562341
Source: Rummagene, which extracts columns of genes from supplementary tables. Genes are given as human symbols even where the study used another organism, and not in the table's order.

Column: pone.0050695.s009.docx-0-Gene_Symbol
Caption: which yielded an overlap of 18 genes for RG and 24 genes for AS (**Table S5**)  AS/RG genes involved in KEGG pathways chemokine signaling, T cell receptor signaling or leukocyte transendothelial migration. (DOCX)  Click here for additional data file
Genes (38): ADCY2, ADCY3, CCL1, CCR1, CD3G, CD4, CDKN1A, CLDN7, CSF2, CTLA4, CTNND1, CX3CR1, CXCL13, CXCR3, CXCR5, CYBB, F11R, GNG5, GNGT2, GRAP2, ICOS, IL10, ITGA4, ITGAL, ITGAM, ITGB2, LAP3, LCK, MAPK13, NOX3, PLCB2, PTPN6, PTPRC, RAPGEF4, SHC4, TIAM1, TIAM2, VAV3

Column: pone.0050695.s007.xlsx-Tabelle1-A4GALT
Caption: = 3. After a second filter step 2192 genes were finally assigned as AS (**Table S3**)  Genes found to be alternatively spliced. (XLSX)  Click here for additional data file
Genes (2077): AARSD1, ABCA1, ABCA10, ABCA12, ABCA13, ABCA2, ABCA7, ABCB11, ABCB4, ABCB6, ABCC11, ABCC5, ABCD3, ABHD2, ABI3, ABI3BP, ABLIM1, ABR, ABTB1, ACAA1, ACACA, ACAN, ACAP1, ACBD6, ACKR3, ACOT2, ACOT7, ACRBP, ACRV1, ACSL4, ACSL6, ACTR3B, ACTRT1, ADA, ADAM22, ADAM23, ADAM28, ADAMDEC1, ADAMTS1, ADAMTS13, ADAMTS14, ADAMTS18, ADAMTSL1, ADAMTSL3, ADCY2, ADCY8, ADCYAP1R1, ADGRB2, ADGRB3, ADGRE2, ADGRE3, ADGRF3, ADGRG1, ADGRG2, ADGRG5, ADGRG6, ADGRL1, ADGRL2, ADGRV1, ADH1A, ADRB2, ADTRP, AEBP1, AFF2, AFG1L, AGAP2, AGAP3, AGBL5, AGGF1, AGL, AGMAT, AGPAT3, AGPAT5, AGR2, AGXT, AHSP, AIF1, AIFM2, AIFM3, AJUBA, AKAP13, AKAP19, AKAP5, AKR1C1, AKT1S1, ALAS1, ALDH3A2, ALDH7A1, ALDOA, ALK, ALS2CL, AMELX, AMELY, AMMECR1, AMPD2, AMPD3, AMZ2, ANAPC1, ANK1, ANK2, ANK3, ANKLE1, ANKRD13B, ANKRD13C, ANKRD17, ANKRD18A, ANKRD28, ANKRD6, ANKS1B, ANLN, ANO2, ANO3, ANO4, ANTKMT, AOAH, AP1S3, AP4M1, APBA2, APEH, APOL1, APOL3, APRT, AR, ARAP3, ARHGAP11A, ARHGAP4, ARHGAP9, ARHGDIG, ARHGEF1, ARHGEF10, ARHGEF25, ARHGEF3, ARHGEF5, ARL2, ARL9, ARMC9, ARMCX1, ARMCX3, ARMH1, ARRB1, ARSB, ASAP1, ASAP3, ASB10, ASB12, ASCL2, ASCL3, ASGR2, ASIC1, ASL, ASPH, ASPHD1, ASTL, ASTN2, ATAD3A, ATAD3B, ATAD3C, ATF6B, ATG4C, ATG9B, ATL3, ATOH1, ATOSB, ATP10A, ATP11C, ATP13A4, ATP1A2, ATP1A3, ATP1A4, ATP5PF, ATP6V0A1, ATP6V0A2, ATP6V0A4, ATP6V1C2, ATP8B4, ATRIP, ATRNL1, ATXN2L, AURKA, AUTS2, B3GALT2, B4GALNT3, B4GALNT4, B9D1, BAAT, BACE1, BACE2, BAIAP2, BAIAP2L1, BAIAP3, BANK1, BAZ2B, BBS12, BCL11B, BCL2, BCL3, BCL9L, BEND4, BIN1, BIRC5, BIVM, BLTP3A, BMP1, BMP2K, BMP4, BPTF, BRCA1, BRD2, BRIX1, BRS3, BRSK1, BRSK2, BSPRY, BTBD2, BUB1B, C10orf67, C17orf75, C19orf44, C1orf159, C1orf56, C20orf96, C2CD2, C2CD4A, C2orf15, C3, C3AR1, C3orf18, C4A, C4B, C4orf33, C5orf15, C8A, CA11, CABLES1, CACNA1A, CACNA1D, CACNA1F, CACNA1I, CACNA2D2, CACNA2D3, CAD, CALD1, CALML4, CAMK2A, CAMKK2, CAMKV, CAMTA2, CAPN1, CAPN3, CARD6, CARF, CARNMT1, CARNS1, CASD1, CATSPER2, CATSPERE, CBY2, CC2D1A, CCDC150, CCDC191, CCDC28B, CCDC34, CCDC50, CCDC63, CCDC78, CCDC88A, CCL18, CCN6, CCNB1, CCNG2, CCNL1, CCT8, CD163, CD1C, CD209, CD22, CD244, CD276, CD300A, CD300C, CD44, CD72, CD79B, CD93, CDC14B, CDC14C, CDC25A, CDC42BPA, CDC45, CDCA2, CDCA7, CDH11, CDH23, CDH24, CDH26, CDH4, CDK13, CDK20, CDK5RAP2, CDKAL1, CDKL1, CDKN2A, CDKN2C, CDRT4, CECR2, CELF5, CELSR1, CELSR3, CENPE, CENPF, CENPH, CENPM, CENPU, CEP112, CEP250, CEP290, CEP41, CEP57L1, CETP, CFAP251, CFAP263, CFAP299, CFAP65, CFAP69, CFB, CFLAR, CFP, CGNL1, CHAF1A, CHAF1B, CHD3, CHD9, CHID1, CHN1, CHPT1, CHRNA5, CHRNB3, CHST14, CHST5, CIART, CIB3, CIBAR1, CIITA, CIMAP1C, CIP2A, CIT, CKAP2L, CKAP4, CKMT2, CLASRP, CLDN7, CLEC12B, CLEC18A, CLEC18C, CLEC1B, CLEC4M, CLIC6, CLIP1, CLSTN3, CLTCL1, CLYBL, CMC1, CMPK2, CMTM1, CNKSR1, CNKSR2, CNPY2, CNTF, CNTN2, CNTN6, CNTNAP5, COBL, COG7, COL11A2, COL12A1, COL15A1, COL18A1, COL19A1, COL1A2, COL21A1, COL24A1, COL27A1, COL2A1, COL5A1, COL5A2, COL5A3, COL6A3, COL7A1, COL9A3, COLQ, COPS9, COQ7, CORIN, CORO1B, CORT, COX18, COX4I2, CPAMD8, CPAP, CPEB3, CPLANE1, CPM, CPN2, CPNE8, CPXM2, CRACR2A, CRAT, CREB3L1, CREB3L4, CREB5, CRISPLD2, CRLS1, CRNKL1, CROT, CRYGS, CSF2RB, CSMD1, CSMD3, CSPG5, CSTPP1, CTNNAL1, CTNND1, CTPS2, CTSH, CTU1, CUL1, CUL4B, CUL7, CUX1, CUZD1, CWH43, CXCL6, CXCR5, CYB561, CYB5R2, CYBB, CYP27B1, CYP4V2, CYP8B1, CYTH3, DAB1, DBF4B, DBH, DBN1, DBNDD2, DCAF13, DCAF8, DCHS2, DCLK1, DCST1, DCSTAMP, DCUN1D4, DDI1, DDIT4L, DDR1, DDX19A, DDX19B, DDX3X, DDX56, DDX60, DEFB125, DENND11, DENND1B, DENND5B, DENND6A, DEPDC7, DERL3, DFFB, DGAT2, DGKG, DGKQ, DGLUCY, DHRS4, DHRS4L2, DHRS9, DIS3L2, DIXDC1, DKC1, DLEC1, DLG3, DLG4, DLL3, DMAP1, DMC1, DMD, DMTN, DNAH3, DNAH5, DNAH8, DNAJA4, DNAJC12, DNER, DNMT3A, DNMT3B, DNTTIP1, DOC2A, DOCK2, DOCK3, DOCK5, DOCK6, DOCK8, DOK2, DOK5, DPCD, DPF3, DPY19L2, DRC3, DRC4, DRC7, DSC2, DSCAM, DSCC1, DSG1, DSG4, DST, DSTYK, DTNA, DTX1, DTX3, DUOX1, DUSP15, DUSP4, DUT, DYNC2I2, DYRK3, DZIP1, DZIP3, E2F1, ECE2, ECHDC2, EDA, EDN1, EEF1E1, EFCAB11, EFCAB6, EFNA5, EFNB2, EFR3B, EGF, EGFL8, EGFLAM, EGLN3, EGR1, EHBP1, EHD3, EHMT2, EIF2AK4, EIF5A, ELAVL3, ELF2, ELK4, ELMOD3, ELP5, EME1, EMP1, ENG, ENO3, ENPP2, ENPP3, ENTREP3, EOGT, EPB41L4B, EPM2A, EPN2, EPOR, EPS8L2, EPSTI1, ERBB2, ERCC1, ERCC6L, ERG, ERGIC1, ERI2, ERMAP, ERN2, ESR2, ETAA1, ETF1, ETV3L, ETV7, EVPL, EVX1, EXO1, EXOC2, EYA1, F2RL2, FABP3, FADS2, FAH, FAM107B, FAM13B, FAM151B, FAM171B, FAM184A, FAM20A, FAM219A, FAM227B, FAM24B, FAM3A, FAM81A, FAM81B, FANCA, FANCD2, FANCE, FANCG, FANCL, FAR2, FAT1, FAT4, FBLN7, FBN1, FBN2, FBXL13, FBXL17, FBXL19, FBXO4, FBXO40, FBXO6, FCER1G, FCGBP, FCGR2B, FCGR2C, FCGRT, FCHO1, FCHSD1, FCRL3, FCRL5, FDX2, FERMT1, FGD3, FGF2, FGFR3, FHIT, FHOD1, FJX1, FLT3LG, FMNL1, FMO4, FMOD, FN1, FOSL1, FOXJ1, FOXL1, FOXP1, FRAS1, FRAT1, FRMD3, FRMD4A, FRMD7, FRMPD2, FSD1, FSIP1, FSTL3, FSTL4, FSTL5, FUT1, FUZ, FZD5, GABBR2, GABRA1, GABRE, GAD1, GALC, GALNT14, GALNT18, GALNT2, GAMT, GANC, GAR1, GAREM1, GAS7, GATAD1, GATB, GATM, GCAT, GCFC2, GCK, GCNT2, GDPD1, GDPD3, GFOD1, GGT1, GHDC, GIMAP6, GIMAP8, GIPC1, GJA9, GJB2, GJB6, GLB1L2, GLB1L3, GLDC, GLS2, GLT1D1, GMDS, GML, GMPR2, GNAL, GNAZ, GNB1L, GNG5, GPA33, GPALPP1, GPD1, GPHB5, GPHN, GPR135, GPR156, GPR160, GPR173, GPR35, GPR87, GPS2, GPX2, GRAP2, GREB1, GREB1L, GREM1, GRIA3, GRIK5, GRIN2D, GRK3, GRPR, GSE1, GSTM5, GSTT4, GTF2I, GTF2IRD2, GUCY1A1, GUF1, GYS2, GZMA, GZMM, H2BC11, H2BW1, H4C5, HABP4, HAP1, HASPIN, HAUS5, HAUS7, HCAR1, HDAC10, HDAC5, HDAC9, HDC, HDGF, HDHD5, HEATR3, HECTD1, HECTD2, HECW1, HEMGN, HES1, HES2, HEXIM2, HHATL, HHLA2, HIP1, HIRIP3, HM13, HMCN1, HMG20B, HNRNPLL, HNRNPM, HOOK1, HOPX, HOXB4, HOXB6, HOXC11, HOXC12, HP, HPCA, HPR, HPS6, HPSE, HROB, HS3ST3A1, HS6ST2, HSD11B1, HSD11B2, HSF2BP, HSH2D, HSPA14, HSPA4L, HSPE1, HSPG2, HSPH1, HTR2C, HTR7, HTT, HUNK, HUWE1, HVCN1, HYDIN, HYPK, ID1, IDO1, IDUA, IFIT5, IFRD2, IFT140, IFT172, IFT22, IFT54, IFTAP, IGF2, IGFBP4, IGSF1, IGSF11, IGSF3, IGSF6, IKBIP, IKBKE, IKZF3, IKZF4, IL12RB1, IL16, IL17F, IL18BP, IL33R, IL36R, IL4I1, IL5RA, IL6R, IMPDH1, INCENP, INKA1, INO80E, INPP5B, INPP5F, INPPL1, INSM1, INSR, INTS8, IP6K2, IQCE, IQCF1, IQCK, IQGAP3, IQSEC1, IRAK1, IRF2BP1, IRF5, IRS1, IRS2, ITGA1, ITGA2, ITGA3, ITGA4, ITGA9, ITGAM, ITGB2, ITGBL1, ITSN1, JADE2, JAG1, JAM3, KALRN, KANK2, KBTBD11, KBTBD3, KBTBD6, KCNC4, KCNG1, KCNG3, KCNH3, KCNH4, KCNK15, KCNMA1, KCNN1, KCNN3, KCNN4, KCNQ1, KCTD3, KDELR3, KDM4D, KHK, KIAA0232, KIAA1217, KIF13A, KIF14, KIF15, KIF16B, KIF1C, KIF22, KIF23, KIF24, KIF2C, KIF5A, KIFC3, KIR2DL1, KIR2DL2, KIR2DL4, KIR2DS1, KIR2DS2, KIR2DS3, KIR2DS5, KIR3DL1, KIR3DL2, KIRREL2, KIT, KLC1, KLF2, KLF5, KLHDC7B, KLHL13, KLHL17, KLHL29, KLHL3, KLHL32, KLHL34, KLK11, KNL1, KPTN, KRT18, KRT25, KRT27, KRT28, KRT79, KRTAP15-1, KRTAP19-2, KRTAP19-7, KRTAP8-1, KYNU, LAG3, LAMA1, LAMA2, LAMA3, LAMA4, LAMB3, LAMB4, LAP3, LARGE2, LAT2, LCA5L, LCE1D, LCK, LCN12, LCN8, LCORL, LDLRAD2, LDLRAD4, LEAP2, LEPR, LEPROT, LETM1, LGALS2, LGALS3BP, LGI2, LHX4, LILRA1, LILRA3, LILRA5, LILRA6, LILRB3, LILRB4, LIMA1, LIMK2, LIMS2, LIPE, LKAAEAR1, LMNB1, LONP2, LONRF3, LOXHD1, LOXL2, LPAR1, LPAR5, LPGAT1, LRFN4, LRIG3, LRIT1, LRP1B, LRP2, LRP2BP, LRP3, LRP5, LRR1, LRRC2, LRRC3, LRRC32, LRRC34, LRRC4, LRRC45, LRRC46, LRRC74A, LRRCC1, LRSAM1, LSAMP, LSM14B, LSP1, LTB, LTBP3, LTBP4, LTBR, LTK, LTN1, LUC7L3, LY6D, LY6G5C, LY6G6C, LY86, LYG2, LYSMD1, LYST, LZTS2, M6PR, MACF1, MACROD1, MAGEB2, MAGEC3, MAGI1, MAK, MALL, MAMSTR, MAN1C1, MANBA, MANEAL, MANSC1, MAP2K5, MAP3K10, MAP3K12, MAP3K20, MAP3K5, MAP3K6, MAP3K7CL, MAP4K1, MAP4K2, MAP9, MAPK3, MARK1, MASP1, MATK, MAZ, MBLAC2, MBNL1, MCCC2, MCF2, MCF2L, MCM10, MCRIP2, MDN1, ME3, MECOM, MED12L, MED25, MED31, MEFV, MELK, MEN1, MESP1, MEST, METAP1D, MFAP3L, MGAM, MGMT, MIA2, MICAL2, MICALL1, MIEF1, MIIP, MINDY1, MINDY4, MIPEP, MIS18A, MISO1, MKI67, MKS1, MLKL, MLST8, MMACHC, MME, MOB3B, MON1A, MPDZ, MPV17L, MPZL3, MROH2B, MRPL11, MRPL19, MRPL23, MRPL24, MRPL32, MRPL38, MRPL4, MRPS22, MRRF, MRTFB, MS4A14, MS4A7, MSH5, MT1E, MT1F, MT1G, MT1H, MT1X, MTA3, MTBP, MTERF4, MTFR2, MTHFD1L, MTMR2, MTRF1, MTSS2, MTUS1, MTX1, MTX2, MUC1, MUC17, MUCL1, MX1, MX2, MXI1, MXRA8, MYB, MYBPC3, MYCBP, MYCN, MYCT1, MYEF2, MYH10, MYO10, MYO15A, MYO18B, MYO1C, MYO1F, MYOM2, MYOM3, NAALADL1, NAB2, NADK, NAIF1, NALCN, NAT14, NATD1, NAV1, NAV3, NBEA, NBN, NCAPG, NCAPH, NCKAP1, NCOA2, NCOA7, NCOR2, NCR2, NDC1, NDRG2, NDST1, NDUFAF5, NDUFB7, NEB, NECTIN2, NEDD4L, NEDD8, NEK3, NEK6, NETO2, NEURL1, NEURL3, NEURL4, NEUROD1, NEXN, NF1, NF2, NFIA, NFKBID, NFS1, NFYC, NGF, NHS, NHSL3, NICN1, NID1, NID2, NIF3L1, NINJ2, NIPAL2, NKAIN3, NKIRAS1, NKRF, NLRC3, NLRX1, NMB, NOC2L, NOD2, NOP16, NOS1AP, NOS3, NOX3, NPHP1, NPHP4, NPL, NPM2, NPR2, NPRL2, NPRL3, NPTX1, NPY, NR5A2, NR6A1, NRBP2, NREP, NRG2, NRP1, NSD1, NSD2, NSD3, NT5DC2, NTF4, NTHL1, NTRK2, NUDCD1, NUDT1, NUDT16, NUDT22, NUDT8, NUMA1, NUP210, NUP62, NXF2, OAS1, OASL, OBSCN, ODAD4, OGG1, OGT, OIP5, OLA1, OLFM2, OMA1, OPN1LW, OPN1SW, OR13A1, OR1M1, OR1S1, OR1S2, OR2A14, OR2B11, OR3A1, OR4C3, OR4D10, OR4K17, OR51B4, OR51D1, OR51G2, OR52K1, OR5AR1, OR6N2, OR8A1, OR8J1, OR9H1, ORAI2, ORC1, ORC6, OSBP2, OSBPL10, OSBPL6, OSBPL9, OSCP1, OSMR, OTULINL, OXNAD1, P2RX5, P2RY12, P4HTM, PABIR2, PACSIN3, PADI6, PAICS, PAK6, PALM2AKAP2, PAN2, PAPLN, PAQR3, PASK, PAX3, PBXIP1, PCBP4, PCCA, PCDH12, PCDHGA1, PCDHGA10, PCDHGA11, PCDHGA12, PCDHGA2, PCDHGA3, PCDHGA4, PCDHGA5, PCDHGA6, PCDHGA7, PCDHGA8, PCDHGA9, PCDHGB1, PCDHGB2, PCDHGB3, PCDHGB4, PCDHGB5, PCDHGB6, PCDHGB7, PCDHGC3, PCDHGC4, PCDHGC5, PCED1A, PCGF6, PCLAF, PCLO, PCNT, PCNX2, PDE1B, PDE2A, PDE4A, PDE4B, PDE6A, PDE9A, PDHX, PDIA6, PDK4, PECR, PEDS1, PEG10, PELO, PELP1, PER2, PER3, PEX11A, PEX6, PFAS, PGC, PGLS, PHC1, PHC2, PHF19, PHF20L1, PHF3, PHOSPHO2, PHTF1, PHYH, PICK1, PIERCE1, PIGC, PIGV, PILRB, PITPNM2, PIWIL4, PKD1L2, PKD1L3, PKD2L1, PKD2L2, PKHD1L1, PKMYT1, PKN3, PKP2, PLAAT5, PLAT, PLB1, PLCB2, PLCXD2, PLD2, PLEK2, PLEKHA4, PLEKHA7, PLLP, PLS1, PLSCR1, PLVAP, PLXNA3, PLXNA4, PLXNB1, PMEL, PMFBP1, PMS1, PMS2, PNPLA7, POC1A, PODXL2, POFUT3, POLA1, POLD1, POLQ, POMGNT1, POMT2, PON2, PORCN, POU2AF1, POU2AF2, PPA2, PPARGC1B, PPFIA2, PPFIA3, PPFIBP2, PPP1R12B, PPP1R13B, PPP1R14A, PPP1R27, PPP1R36, PPP1R3A, PPP1R9B, PPP2R3A, PPP2R3C, PPP4R3A, PPP4R4, PPT2, PRC1, PRDM10, PRDM12, PRDM14, PRDM8, PRDX2, PREX2, PRG2, PRH1, PRICKLE3, PRICKLE4, PRKX, PRM1, PRM2, PRMT3, PRND, PRP4K, PRPH2, PRPS1L1, PRR16, PRR4, PRR5L, PRR7, PRRG1, PRXL2A, PSD, PSG1, PSG11, PSG2, PSG4, PSG5, PSMC3IP, PSTPIP1, PTCD2, PTDSS2, PTGES2, PTGFRN, PTGIR, PTGIS, PTK7, PTOV1, PTPDC1, PTPN13, PTPN22, PTPN6, PTPRC, PTPRCAP, PTPRK, PTPRN2, PTX3, PYM1, QKI, QSER1, R3HDM1, RAB33A, RAB34, RAB36, RAB3B, RAB5IF, RAB9B, RABGAP1L, RAD1, RAD17, RAD23B, RAD51, RAD51D, RAD54B, RAD54L, RADIL, RAET1G, RAET1L, RAI1, RAI14, RALGPS1, RANGRF, RAP1GAP, RAPGEF2, RAPGEF4, RARA, RARG, RASA4, RASGRF1, RASGRP4, RASIP1, RASSF5, RBBP6, RBFOX2, RBL1, RBM25, RBMS3, RBP1, RCAN1, RCAN2, RCBTB1, RCC1L, RCSD1, RDH13, RDH8, REC8, RECQL4, RECQL5, REG4, RELL1, RELL2, RELN, REM1, RET, RFC5, RFK, RFT1, RFX2, RFXAP, RGL1, RGL2, RGS19, RGS3, RGS5, RHOT1, RHOU, RIBC2, RIDA, RIGI, RILP, RIMS1, RINL, RIPOR2, RLN1, RMDN2, RNASE7, RNASE9, RNASEH2A, RNF130, RNF175, RNF213, RNFT2, RNLS, ROBO3, ROBO4, RORC, ROS1, RP9, RPA4, RPH3A, RPL41, RPP25, RPS14, RPS15, RPS6KA6, RREB1, RRM2, RRP1, RSPH10B, RSPH10B2, RTKN2, RTL10, RTN4, RTP1, RUMY1, RUMY4, RUNX1, RUNX3, RXFP1, RYR1, S100P, S1PR5, SACK1D, SAMD10, SAMD4A, SAMM50, SAPCD1, SARDH, SBNO2, SCAF1, SCARB1, SCARF1, SCARF2, SCHIP1, SCLT1, SCN3A, SCN4B, SCN9A, SCPEP1, SCRG1, SDR9C7, SEMA3A, SEMA3B, SEMA3C, SEMA4A, SEMA4C, SEMA6B, SEMA6D, SEPTIN4, SERF1A, SERPINA6, SERPINB10, SERPINH1, SESN1, SESTD1, SETBP1, SEZ6, SF1, SFXN4, SH2B2, SH2D3C, SH2D4A, SH2D6, SH3BP1, SH3BP2, SH3PXD2A, SHANK1, SHC4, SHISA5, SHISAL2A, SHPRH, SIGIRR, SIGLEC1, SIGLEC10, SIGLEC12, SIGLEC7, SIGLEC9, SIGLECL1, SIRPA, SIRT2, SIRT3, SIRT4, SIT1, SIX1, SKA1, SLAMF8, SLC10A2, SLC10A7, SLC12A2, SLC12A6, SLC12A9, SLC14A2, SLC15A3, SLC16A2, SLC16A6, SLC17A9, SLC19A1, SLC22A23, SLC22A5, SLC24A1, SLC25A10, SLC25A14, SLC25A23, SLC25A32, SLC25A33, SLC25A35, SLC25A43, SLC26A4, SLC27A5, SLC28A3, SLC2A11, SLC35D4, SLC35G1, SLC37A4, SLC38A5, SLC38A6, SLC3A2, SLC43A2, SLC46A1, SLC4A10, SLC4A11, SLC5A11, SLC5A5, SLC6A13, SLC6A16, SLC6A9, SLC7A14, SLC9A5, SLCO4A1, SLCO4C1, SLCO5A1, SLF2, SLIT1, SLITRK4, SMAD1, SMAD3, SMAD6, SMARCA1, SMARCAL1, SMC2, SMG1, SMIM14, SMIM3, SMOC1, SMR3A, SMYD1, SNAI3, SNAPC2, SNAPC4, SNRPA1, SNRPC, SNRPD3, SNTB1, SNU13, SNX13, SNX15, SNX27, SNX31, SNX32, SORBS1, SORBS2, SORBS3, SORD, SORT1, SOX5, SOX7, SP100, SP140, SP140L, SPA17, SPAG1, SPAG16, SPAG5, SPAST, SPATA13, SPATA20, SPATA31E1, SPATA32, SPEF2, SPHK1, SPIN3, SPINT2, SPMIP4, SPOCK3, SPON1, SPP1, SPRED1, SPTA1, SPTB, SPTBN1, SPTBN2, SPTBN4, SRL, SRSF5, SSBP4, SSH3, SSRP1, SST, SSTR2, STAB2, STAC3, STAG3, STAP1, STAP2, STC2, STK36, STRA6, STRN3, STS, STXBP5, SUCLA2, SUGCT, SULT1A1, SUN3, SUSD1, SUV39H2, SV2A, SYK, SYNE1, SYNE2, SYNGR1, SYNGR3, SYTL2, TACC3, TAFA4, TAGLN, TARBP1, TARS2, TAS2R20, TAS2R38, TBC1D4, TBC1D5, TBKBP1, TBL1X, TBX10, TCEAL1, TCF4, TCP10L, TCTN1, TCTN2, TDG, TDRD1, TDRD3, TEAD1, TEAD3, TECTA, TEDC2, TENM1, TENT5C, TERT, TESC, TEX28, TEX44, TEX47, TEX9, TFAP4, TFE3, TFR2, TG, TGFB3, TGM7, THAP2, THRA, TIAM1, TIAM2, TICRR, TIPE2, TIPE3, TJP2, TK2, TKTL1, TKTL2, TLCD3A, TLCD4, TLCD5, TLE1, TLR2, TLR4, TLR6, TM2D1, TMC2, TMC8, TMCC3, TMCO4, TMEFF1, TMEM102, TMEM11, TMEM121, TMEM135, TMEM200A, TMEM204, TMEM213, TMEM229B, TMEM237, TMEM252, TMEM67, TMEM70, TMEM74B, TMEM81, TMIE, TMIGD1, TMIGD2, TMPRSS11A, TMPRSS13, TMPRSS15, TMPRSS3, TMT1B, TMTC4, TMX2, TNC, TNFRSF10C, TNFRSF21, TNFRSF8, TNFSF12, TNFSF13, TNFSF13B, TNNC1, TNPO2, TNS1, TNS3, TNXB, TOGARAM2, TOMM40, TOMM6, TONSL, TOP2A, TOP6BL, TOPBP1, TPD52, TPD52L3, TPM1, TPPP2, TPRG1, TPT1, TPX2, TRA, TRAIP, TRD, TRERF1, TREX1, TREX2, TRIM16, TRIM31, TRIM41, TRIM47, TRIM65, TRIM69, TRIO, TRIP6, TRMO, TRMT1L, TROAP, TRPC1, TRPC5, TRPM2, TRPM3, TRPM6, TRPV2, TRPV3, TRPV4, TSACC, TSEN2, TSEN54, TSN, TSPAN15, TSPOAP1, TTC28, TTC8, TTLL11, TUBA8, TUBG2, TVP23B, TWIST1, TXNRD2, TYMP, TYROBP, UAP1L1, UBA7, UBALD1, UBASH3A, UBASH3B, UBD, UBE2C, UBE2J1, UBE2L6, UBE2V1, UBE3A, UBE4B, UBQLN3, UBQLNL, UBTF, UBXN11, UCHL5, UCK2, UCN3, ULBP2, ULK2, ULK4, UMOD, UNC119B, UNC13D, UNC5C, UNC79, UNC93B1, UNG, UQCC1, USF2, USH2A, USP13, USP2, USP21, USP6, UTS2, VANGL1, VAV1, VAV3, VDR, VEPH1, VIL1, VILL, VN1R1, VNN1, VPS13B, VPS45, VPS54, VRK2, VRTN, VWA7, VWCE, WBP2NL, WDFY3, WDFY4, WDR17, WDR62, WDR90, WDSUB1, WEE1, WFDC13, WIPF1, WNK3, WNT10B, WNT7A, WRAP53, WWC1, WWC2, WWOX, XIRP2, XRCC1, XRCC3, XRCC4, XYLB, XYLT2, YIF1B, ZAN, ZBTB4, ZBTB46, ZBTB7B, ZC2HC1C, ZC3H14, ZC3HC1, ZCCHC7, ZDHHC11, ZDHHC13, ZFP2, ZFP37, ZFP91, ZHX3, ZMAT4, ZMYM1, ZMYM3, ZMYM6, ZMYND8, ZNF138, ZNF154, ZNF177, ZNF2, ZNF202, ZNF208, ZNF23, ZNF232, ZNF280B, ZNF280D, ZNF287, ZNF300, ZNF320, ZNF34, ZNF343, ZNF354C, ZNF358, ZNF365, ZNF367, ZNF385A, ZNF395, ZNF415, ZNF433, ZNF454, ZNF485, ZNF512B, ZNF532, ZNF540, ZNF559, ZNF564, ZNF568, ZNF572, ZNF573, ZNF581, ZNF600, ZNF611, ZNF621, ZNF626, ZNF660, ZNF668, ZNF680, ZNF692, ZNF709, ZNF718, ZNF74, ZNF75D, ZNF768, ZNF77, ZNF787, ZNF792, ZNF804A, ZNF93, ZNHIT1, ZNRF1, ZPBP2, ZRANB3, ZSCAN12, ZWINT

Column: pone.0050695.s005.xlsx-Tabelle1-Ensembl_Gene
Caption: as well as those showing alternative transcripts under normal versus T cell suppression conditions (**Table S1**)  Some of the genes from public databases showing alternative transcripts under normal versus T cell suppression conditions. (XLSX)  Click here for additional data file
Genes (5): ATM, CALD1, LCK, MXI1, VCL

Column: pone.0050695.s006.xlsx-Tabelle1-Unnamed_0
Caption: predicted AS region and one primer pair within the constant region were used (see **Table S2**)  Primers used to amplify RG and AS transcripts (and variable (V) and constant (R) regions therein. (XLSX)  Click here for additional data file
Genes (5): C4A, CHN1, SLFN5, TRIM47, WRAP53

Column: pone.0050695.s008.xlsx-Tabelle1-down_regulated_genes
Caption: a total of 619 genes, 280 of which were up-regulated and 373 were down-regulated (**Table S4**)  Genes found to be regulated. (XLSX)  Click here for additional data file
Genes (349): ABCC4, ACAA2, ACER3, ACOT13, ACSL5, ACSM3, ACY1, ADCY3, AGL, ALCAM, ALDH18A1, ALDH1B1, ALG14, ALG8, ALKBH2, ALKBH8, ANKRD22, ANP32A, ANP32E, APOL6, ARHGAP15, ARHGEF6, ASPHD2, ATAD2B, ATAD5, ATE1, ATN1, BAG2, BDH1, BDH2, BICD1, BRIP1, BYSL, C12orf60, CABP5, CCDC125, CCDC138, CCDC43, CCDC86, CCL1, CCR1, CD109, CD226, CD27, CD3G, CD4, CD63, CD80, CD84, CDC20, CDC6, CDCA7L, CDK5, CENPQ, CEPT1, CHEK1, CHRNA6, CIDEB, CISD1, CISH, CNGA1, COPRS, COPS6, COQ3, CORO1A, CSF2, CTLA4, CUEDC2, CUL5, CUTA, CX3CR1, CXCL13, CXCR3, CYP1B1, CYSLTR2, DCAF17, DCLRE1A, DCTD, DDIAS, DHX33, DIS3L, DPP4, DTL, DUS2, DUSP7, DYNC2LI1, E2F5, EBNA1BP2, ECH1, ECT2, EED, EIF2AK2, ELAC2, EOGT, ERCC2, EXD2, EXOSC7, EXTL2, F5, FAM135A, FAM174A, FAM216A, FAM221A, FAM78A, FANCI, FANCM, FASTKD1, FCMR, FERMT3, FGFBP2, FHL3, FKBP14, FKBP4, FLVCR1, FSD1L, FTSJ3, FYB1, GALM, GCSAML, GEMIN6, GIMAP4, GIMAP7, GINS1, GINS2, GLA, GLIS3, GLT8D1, GNGT2, GNPDA1, GOT2, GPD1L, GPR141, GPR171, GPR174, GPR19, GPR82, GZMH, HAVCR2, HDAC8, HELLS, HIVEP1, HIVEP3, HK2, HPDL, HSPB1, ICA1L, ICOS, IGF2, IKZF1, IL10, IL13, IL18RAP, IL1A, IL1R1, IL1R2, IL22, IL23A, IL2RB, IL3, INPP4B, INPP5D, INTS13, INTS3, INTS6L, IPO11, IPO4, ITGAL, JAML, KCNAB2, KCNQ5, KDELR1, KIAA0753, KIF11, KIF18A, KLF7, KLHL23, KLHL31, KNTC1, L3MBTL3, LDAH, LIAS, LIF, LRP6, LRRN3, LTA, LYAR, LYPLA1, MAPK13, MCM2, MCM5, MCM7, MCM8, MCPH1, MED24, MID1IP1, MLLT11, MMS22L, MRPL1, MRPL45, MRPL51, MRPS23, MRPS24, MRPS34, MRS2, MTHFD1, MTMR4, MVB12A, NARS2, NAT1, NDUFA9, NDUFAB1, NFE2L3, NKG7, NOB1, NPPC, NUBPL, NUDT12, NUFIP1, NUP107, NUP35, NUP37, OAS2, ODR4, OR13D1, OR52I2, OSGEPL1, OSM, OXCT1, P2RY14, PAK1IP1, PARP9, PARPBP, PCED1B, PDCD2L, PDIA6, PEMT, PEX12, PFKM, PGBD4, PIGK, PLAC8, PLD6, PLGRKT, PLK4, PNPO, PNPT1, POGLUT1, POLD3, POLE2, POLG2, POLR3F, POLR3G, POP1, PPIL1, PRIM1, PRMT3, PRMT5, PRORP, PSMB5, PSTPIP2, PTPA, QNG1, QRSL1, QTRT2, RAB5IF, RAD21, RAD51AP1, RAD51C, RFC3, RFC4, RITA1, RNF214, RPP30, RRP9, RUVBL1, RUVBL2, SASH3, SCFD2, SCIMP, SELL, SELPLG, SFXN1, SGO1, SHMT1, SIRPG, SLC18B1, SLC25A12, SLC25A13, SLC25A37, SLC27A2, SLC31A1, SLC35B4, SLC39A11, SLC39A8, SLC5A6, SMARCAD1, SMC2, SNUPN, SNX33, SPAG8, ST6GAL1, STIL, STING1, STOML2, SUV39H1, TAS2R4, TBC1D19, TFEC, TGDS, THRA, TIGIT, TIMCC, TIMM21, TIPIN, TMEFF1, TMEM216, TMEM254, TMEM94, TMEM97, TNFSF8, TOPBP1, TRAT1, TRPS1, TSHZ2, TTC27, TTK, TUBGCP4, TYW3, UFSP2, UROD, USP46, UTP15, UTP20, VARS1, VDR, VPS35L, VPS52, WDHD1, WDR12, WDR3, WDR76, XPO1, XRCC2, ZC3HAV1L, ZMPSTE24, ZNF487, ZNF593, ZNF681, ZWILCH

Column: pone.0050695.s008.xlsx-Tabelle1-up_regulated_genes
Caption: a total of 619 genes, 280 of which were up-regulated and 373 were down-regulated (**Table S4**)  Genes found to be regulated. (XLSX)  Click here for additional data file
Genes (249): ABAT, ABCB1, ABHD3, ABRAXAS1, ABTB3, ADAD1, ANXA2R, AP1G2, APLP2, APMAP, APOBEC4, ARL6IP6, ARLN, ATG13, ATM, ATP1B1, ATP6V0D1, BCHE, BMAL1, BMP8A, BORCS7, BRD4, BTD, CALCOCO1, CALHM4, CAMTA1, CARHSP1, CCL5, CD1B, CD69, CDKL5, CDKN1A, CDYL2, CHMP1B, CHTF8, CLCN7, CLK1, CLMN, CREBRF, CSGALNACT2, CSRNP2, CTC1, CTDSP2, CYP2F1, DAAM1, DEPDC7, DNAJC28, DNMBP, DOP1B, DUSP18, DYNLT3, EIF4EBP2, ELOVL4, ENO2, EPG5, EPM2AIP1, ERP29, ERRFI1, ERVW-1, ETV5, EVI2A, EXT1, EZH1, F11R, FAM117A, FAM149B1, FAM43A, FCER1A, FGD6, FGFR1, FGL2, FIBIN, GABARAPL1, GARRE1, GEM, GET4, GOLGA8A, GOLGA8B, GPR108, H1-1, H2AC21, H2AC4, H2AC6, H2BC18, H2BC21, H2BC3, H2BC5, H3C1, H3C10, H3C11, H3C12, HBP1, HERC1, HERPUD2, HEXIM1, HGSNAT, HNRNPH2, IFNK, IL10RA, ING4, IRAG2, IRF7, ITGA6, ITGAV, KCTD7, KDM6B, KIFBP, KLHL21, KLHL24, KLRC3, KRTAP19-3, KRTAP20-1, LBH, LCE1F, LENG8, LNX2, MAP3K3, MARCHF8, MARF1, MBP, METRNL, MFGE8, MLLT6, MMP1, MMP16, MORC4, MTHFR, MYLIP, MYO1D, NBEAL1, NDRG1, NEU1, NFYA, NIBAN1, NLRP2, NMT2, NRIP3, NUAK2, OCEL1, OGDH, OPN4, OR4C16, OR4D9, OR4N5, OR4S2, OR5AK2, OR5B12, OR5D13, ORMDL2, OTUD6A, PACS2, PAGE2, PCNX1, PCSK5, PELI1, PGM2L1, PI4KA, PIGB, PKNOX1, PLD3, PMEPA1, PNPLA8, PNRC1, PPDPF, PPIL2, PPP3CA, PRAF2, PRRC2B, PTPN12, PVALB, PYGB, RAB9A, RABIF, RASD2, RBM14, RETREG3, RSRP1, SAMD9, SAT1, SERTAD1, SERTAD2, SESN2, SESN3, SGK3, SH2D1B, SHF, SLC1A4, SLC35A5, SLCO3A1, SLFN5, SMIM29, SMPDL3B, SNAP91, SNAPIN, SNTB2, SP2, SPSB3, SPTAN1, STX17, STX19, STX5, SUN2, SYNE2, SYNJ2, SYNJ2BP, TAF1A, TAS2R39, TBC1D10A, TCAF1, TESK2, TINF2, TMEM140, TMEM50B, TMOD2, TNFRSF10D, TNIK, TOM1L2, TOR1AIP2, TPP1, TRAF4, TRAK2, TRIB1, TRIM22, TRIM62, TSPAN8, TTC31, TUFT1, UCP2, UGCG, ULBP1, USP11, USP53, VAMP1, VCL, WBP2, WDR26, WDR47, WNK1, YPEL2, YPEL5, ZBTB20, ZBTB5, ZC2HC1A, ZCCHC14, ZFAND6, ZNF280C, ZNF75A, ZNF83, ZSWIM8
